Paper: PMC3744068
Gene lists read by software from the paper's tables and supplementary files (Rummagene). Names were converted to human gene symbols, whatever the organism studied; row order is not kept.

Column: supp_bio.20134408_Tables_S1-S7.xls-Table_S1-Table_S1_List_of_FBN1_first_and_second_neighbours_obtained_from_ConsensusPathDBv12_employed_in_this_study
Caption: Supplementary Material
Genes (218): A2M, ABL1, ACAN, ACOX1, ACTA2, ACTB, ADAMTS1, AHSG, ALDOA, ANAPC11, ANXA2, APOA1, APOA2, APOA4, APOB, APOC2, APOC3, APOE, APP, AR, ASS1, ATF7IP, ATN1, B2M, BCAN, BGN, BMP1, BPTF, BTAF1, C1QA, C1QB, CALR, CANX, CAP1, CCL2, CCL20, CCL21, CCL8, CCN2, CCN4, CD1D, CD40, CD44, CD81, CKM, CLIC1, CLTC, COL13A1, COL14A1, COL18A1, COL1A1, COL1A2, COL2A1, COL3A1, COL4A1, COL4A2, COL4A3, COL4A4, COL4A5, COL4A6, COL5A1, COL6A1, CXCL10, CXCL12, CXCR3, DAB1, DCLK1, DCN, DPT, ECE1, ECM1, EEF1A1, EGFR, EIF1B, ELANE, ELF3, ELN, ENAH, ENO1, EP400, EPB41, EWSR1, F5, F8, FBLN1, FBLN2, FBN1, FBN2, FBXW7, FCN1, FGB, FGF2, FGF7, FGFBP1, FKBP10, FLNA, FN1, FTL, FUBP1, FYN, GAPDH, GFI1B, GGTLC1, GLI2, GOPC, GRB2, GRN, HAGH, HAPLN1, HLA-B, HLA-C, HSP90AA1, HSPG2, ICA1, IGFBP3, IGLL1, ITGA2, ITGA2B, ITGA3, ITGA4, ITGA7, ITGAV, ITGB1, ITGB5, LAMA1, LAMA5, LAMC2, LGALS3, LOX, LOXL1, LPL, LRP1, LRP8, LYZ, MAEA, MATN2, MBL2, MEGF6, MFAP2, MFAP5, MMP2, MMP3, MMP7, MTNR1A, MYL2, MYOC, NCK1, NID1, NID2, NKX2-1, NOTCH2, NR3C1, NSD1, OLFM3, OLFML3, PAK2, PCDHA4, PCDHA6, PDGFA, PDGFB, PDIA2, PDIA3, PF4, PKLR, PLA2G2A, PLAT, PLP1, PLSCR1, PRELP, PRF1, PRKAR2A, PRPF40A, PRTN3, PSMG2, RCC1, RFC1, RGL1, RPL32, RPL9, RPS10, SCARF1, SELL, SELP, SELPLG, SERPINF1, SFTPA1, SFTPD, SLC2A1, SLC6A4, SMAD2, SPARC, SPINK1, SPRY2, SRC, SUMO4, TAP1, TF, TGFB1, TGFB2, TGFBR1, TGM2, THBS1, TIMP1, TKT, TNF, TNFRSF10D, TNFRSF1A, TNR, TRAF6, TSHR, TTR, VCAN, VLDLR, VWA1, VWF, XCL1, YWHAZ, ZBTB22

Column: supp_bio.20134408_Tables_S1-S7.xls-Table_S1-Unnamed_1
Caption: Supplementary Material
Genes (222): A2M, ABL1, ACAN, ACOX1, ACTA2, ACTB, ADAMTS1, AHSG, ALDOA, ANAPC11, ANXA2, APOA1, APOA2, APOA4, APOB, APOC2, APOC3, APOE, APP, AR, ASS1, ATF7IP, ATN1, B2M, BCAN, BGN, BMP1, BPTF, BTAF1, C1QA, C1QB, CALR, CANX, CAP1, CCL2, CCL20, CCL21, CCL5, CCL8, CCN2, CCN4, CD1D, CD40, CD44, CD81, CKM, CLIC1, CLTC, COL13A1, COL14A1, COL18A1, COL1A1, COL1A2, COL2A1, COL3A1, COL4A1, COL4A2, COL4A3, COL4A4, COL4A5, COL4A6, COL5A1, COL6A1, CXCL10, CXCL12, CXCR3, DAB1, DCLK1, DCN, DPT, ECE1, ECM1, EEF1A1, EGFR, EIF1B, ELANE, ELF3, ELN, ENAH, ENO1, EP400, EPB41, EWSR1, F5, F8, FBLN1, FBLN2, FBN1, FBN2, FBXW7, FCN1, FGB, FGF2, FGF7, FGFBP1, FKBP10, FLNA, FN1, FTL, FUBP1, FYN, GAPDH, GFI1B, GGTLC1, GLI2, GOPC, GRB2, GRN, HAGH, HAPLN1, HLA-A, HLA-B, HLA-C, HLA-E, HSPG2, ICA1, IGFBP3, IGLL1, ITGA2, ITGA2B, ITGA3, ITGA4, ITGA7, ITGAV, ITGB1, ITGB3, ITGB5, LAMA1, LAMA5, LAMC2, LGALS3, LOX, LOXL1, LPL, LRP1, LRP8, LYZ, MAEA, MATN2, MBL2, MEGF6, MFAP2, MFAP5, MMP2, MMP3, MMP7, MTNR1A, MYL2, MYOC, NCK1, NID1, NID2, NKX2-1, NOTCH2, NR3C1, NSD1, OLFM3, OLFML3, PAK2, PCDHA4, PCDHAC1, PDGFA, PDGFB, PDIA2, PDIA3, PF4, PKLR, PLA2G2A, PLAT, PLP1, PLSCR1, PRELP, PRF1, PRKAR2A, PRPF40A, PRTN3, PSMG2, RCC1, RFC1, RGL1, RPL32, RPL9, RPS10, SCARF1, SELL, SELP, SELPLG, SERPINF1, SFTPA1, SFTPD, SLC2A1, SLC6A4, SMAD2, SPARC, SPINK1, SPRY2, SRC, SUMO4, TAP1, TAPBP, TF, TGFB1, TGFB2, TGFBR1, TGM2, THBS1, TIMP1, TKT, TNF, TNFRSF10D, TNFRSF1A, TNR, TRAF6, TSHR, TTR, VCAN, VLDLR, VWA1, VWF, XCL1, YWHAZ, ZBTB22

Column: supp_bio.20134408_Tables_S1-S7.xls-Table_S4-Table_S4_List_of_genes_that_belong_to_FBN1_functional_modules_obtained_using_the_Iterative_Signature_Analysis_method_ISA
Caption: Supplementary Material
Genes (178): ABCA8, ACKR1, ACLY, ACOT13, ACTA2, ACTG2, ADAMTS5, ADGRA2, ADGRL4, ADIPOR1, ALDOA, AP5M1, ARHGAP29, ARHGEF10, ASPN, ASS1, ATP5F1E, ATP5ME, ATP5MG, AUTS2, BACE2, C1R, C1S, C7, CADPS2, CALD1, CAV1, CCL11, CCL21, CDH11, CDKN1B, CIDEC, CILP, COL15A1, COL18A1, COL1A1, COL1A2, COL3A1, COL4A1, COL4A2, COL5A1, COL5A2, COL5A3, COL6A2, COL6A3, COX6B1, CRISPLD2, CSRP2, CTSD, CXCL12, CXCL14, DCLK1, DCN, DHRS3, DLG5, DRAM1, ECH1, EIF3K, ENPEP, ENPP2, EPS8, ETFB, F13A1, FAM171A1, FBN1, FHL1, FKBP11, FSTL1, FZD4, GFPT2, GNG12, GPI, GSTA4, GSTK1, GSTO1, GUCY1B1, HCCS, HSD17B4, HSPB7, IFITM1, IGF1, IGFBP4, IL1R1, LAMB1, LIMA1, LOX, LRRC32, LRRC59, LUM, LXN, LYSET, MARCKSL1, MCAM, MEST, MFAP5, MGP, MMP2, MMP9, MTMR14, MTR, MXRA5, MXRA8, MYLK, NFIB, NFKB1, NID1, NID2, NNMT, NPTX2, NT5E, OLFML1, OLFML3, OSBPL10, OSR2, PAPSS2, PCK1, PCOLCE, PDGFD, PDGFRA, PDGFRL, PDIA3, PDIA5, PDLIM2, PFN2, PIEZO1, PIGP, PIK3C2B, PLAT, PLOD2, PLOD3, PLPP1, PLS3, POR, PPIF, PRSS23, PTPRG, PTX3, PXDN, PYROXD1, RAB21, RAI14, RECK, RGS5, RND3, ROBO1, RRAGD, SCRG1, SDHD, SEMA3G, SERPINA3, SERPINE1, SERPINF1, SERPINH1, SHC1, SLC20A1, SLC27A3, SLC39A14, SLCO2A1, SNAI2, SPARC, SPON2, SPRY1, SRPX, SULF1, TGFB1I1, THBS2, TIE1, TM4SF1, TNFAIP6, TP53I3, TPBG, TSPAN6, TUBB6, TWIST1, TYMS, UGDH, VCAM1, YES1

Column: supp_bio.20134408_Tables_S1-S7.xls-Table_S5-Unnamed_1
Caption: Supplementary Material
Genes (133): ABL1, ACTA2, ACTB, ACTG2, ADAMTS1, ADAMTS5, ADGRA2, AHSG, APOA1, APOA2, APOC2, APOC3, APP, ARHGAP29, ARHGAP5, ASPN, B2M, BACE2, BGN, C1QB, CALD1, CAPN2, CAV1, CCL11, CCL21, CCN2, CD81, CDH11, COL11A1, COL13A1, COL14A1, COL15A1, COL18A1, COL1A1, COL1A2, COL3A1, COL4A1, COL4A2, COL4A5, COL5A1, COL5A2, COL6A1, COL6A2, COL6A3, COL8A2, COL9A2, COL9A3, CRISPLD2, CTNNB1, CXCL12, DCN, ENPEP, EPS8, FBLN1, FBN1, FCN1, FGB, FHL1, FKBP10, FNDC3A, FSTL1, FYN, GPC4, GSK3B, GSTO1, HAPLN1, HCCS, HSPB7, IFITM1, IGF1, IGF1R, IGFBP3, ITGA10, ITGA2, ITGB4, JUN, KRAS, LAMA4, LAMB1, LAMB2, LAMC3, LOX, LUM, MAP2K1, MATN2, MEGF6, MEST, MFAP2, MFAP5, MGP, MMP2, MYL11, MYL9, MYLK, NID2, NPTX2, NRAS, OLFML1, OLFML3, PARVA, PCOLCE, PDGFC, PDGFRL, PDPK1, PIGP, PIK3R1, PLAT, PLOD2, PLOD3, PLP1, PLPP1, PLS3, PPIF, PRKCA, PTPRG, PXDN, RAB21, RAP1A, RELN, RHOA, SCRG1, SERPINF1, SERPINH1, SPARC, SPP1, TGFBR1, THBS3, TNFAIP6, TSPAN6, TYMS, VCAM1, VCAN, YES1

Column: supp_bio.20134408_Tables_S1-S7.xls-Table_S7-Table_S7_Complete_list_of_Marfan_Syndrome_candidate_genes_obtained_from_the_systematic_revision_and_the_number_of_times
Caption: Supplementary Material
Genes (316): ABCC6, ACE, ACTA2, ACTG2, ADAM12, ADAMTS12, ADGRA2, AEBP1, AGT, AK1, ANTXR1, ARHGEF25, ASPN, ATOH8, BGN, BMP2, BMP2K, BMP4, BMP6, BMP7, BMPER, BOC, CACNA2D1, CALD1, CALU, CAPN6, CAVIN3, CBS, CCDC102A, CCDC80, CCN4, CCN5, CCNA1, CCNB2, CCND3, CCNE2, CD248, CDC20, CDC42EP5, CDC45, CDC6, CDH11, CDK2, CDKN3, CENPE, CHSY3, COL11A1, COL12A1, COL14A1, COL15A1, COL16A1, COL18A1, COL19A1, COL1A1, COL1A2, COL3A1, COL4A1, COL4A2, COL5A1, COL5A2, COL6A1, COL6A2, COL7A1, COPZ2, CPA6, CREB1, CSF3, CTF1, CYP1B1, DCN, DDR2, DOCK1, DPT, EFEMP1, EFEMP2, EFNB1, ELN, EPHB2, EPHB3, ERBIN, FAM114A1, FBLN1, FBN1, FBN2, FGFR2, FKBP10, FKBP14, FKBP9, FLNA, FN1, FSTL1, FZD1, FZD2, GAS1, GAS2, GGCX, GINS2, GNS, GPC6, GPX8, GTSE1, GULP1, HAS2, HOATZ, IBSP, ICAM1, ID3, IDUA, IL12A, IL1A, IL6ST, IRS1, IRX3, KDELR3, KRAS, L3HYPDH, LAMA4, LAMB1, LAMB2, LAP3, LGALS7, LGALS7B, LGI4, LINGO4, LIX1L, LMO7, LOX, LOXL1, LOXL3, LRFN3, LRIG3, LRP1, LRRC15, LRRC17, LRRN4CL, LTBP1, LTBP2, LTBP3, LUM, MAP4K5, MAPK1, MAPK3, MAPK8, MARCHF6, MARK1, MATN2, MATN3, MFAP4, MFAP5, MGP, MKX, MMP1, MMP11, MMP12, MMP13, MMP14, MMP16, MMP2, MMP27, MMP3, MMP8, MMP9, MMRN1, MRC2, MRGPRF, MSRB3, MXRA7, MYH11, MYL9, NAALAD2, NCAPD2, NCAPG, NDN, NFATC4, NFIX, NPR2, NPR3, NR2F1, NTNG2, NUAK1, NUF2, OBSL1, P3H1, PALLD, PAPLN, PARVA, PCDH18, PCDHB15, PCK1, PCNA, PCOLCE, PCOLCE2, PDCD10, PDGFRB, PDGFRL, PDLIM2, PDZRN3, PHLDB2, PKD1, PKD2, PLAU, PLEKHF1, PLEKHG4, PLOD2, PLPP1, PLS3, PMEPA1, PODN, POLA2, POSTN, PPARG, PPIC, PRC1, PRICKLE2, PRRX1, PRRX2, PRSS23, PTGES, PTGIS, PTN, PTPN11, PTX3, RAF1, RBMS3, RCN1, RCN2, RCN3, RERG, RFC3, RHOJ, RND3, ROR1, ROS1, RXFP1, SAMD4A, SCARF2, SDC2, SEC23A, SELENOM, SEMA5A, SEPTIN11, SERPINE1, SERPINE2, SERPINF1, SERPINH1, SERTAD4, SFRP4, SHOX2, SIGIRR, SLC16A4, SLC25A3, SLC27A3, SLC2A10, SLC35A2, SLIT3, SLITRK3, SMAD2, SMAD3, SMAD4, SMAD6, SMARCD2, SNAI1, SNAI2, SNX7, SOX9, SPARC, SPP1, SVEP1, SYNPO, SYT1, TBX15, TCAF2, TECTA, TFPI, TGFB1, TGFB1I1, TGFB2, TGFB3, TGFBI, TGFBR1, TGFBR2, THBD, THBS1, THBS2, THBS3, THBS4, TIMP1, TIMP2, TIMP3, TLR4, TMEM45A, TNFAIP6, TNFRSF19, TNN, TNXB, TOP2A, TPBG, TPM1, TSC2, TSPAN6, TSPEAR, TWIST1, UBTD2, UGGT2, VASN, VCAM1, VCL, VDR, VEGFD, VIT, VWA2, WLS, WNT2, ZFPM2, ZNF449, ZNF503
